Paper: PMC9980301
Source: Rummagene, which extracts columns of genes from supplementary tables. Genes are given as human symbols even where the study used another organism, and not in the table's order.

Column: MOL2-17-499-s002.xlsx-Sheet1-Table_S5_Differentially_expressed_genes_in_SCS2_subtype; MOL2-17-499-s008.xlsx-Table_S5-Table_S5_Differentially_expressed_genes_in_SCS2_subtype
Caption: Through a series of steps depicted in Fig. S1, we identified 628 DEGs (Table **S5**)  Table S5. Differentially expressed genes in SCS2 subtype  Click here for additional data file
Genes (620): A2M, ABCA8, ABI3BP, ACE2, ACKR1, ACTA2, ACTG2, ADA2, ADAM12, ADAMTS1, ADAMTS12, ADAMTS2, ADAMTS5, ADGRF5, ADGRL2, ADGRL4, ADH1B, AEBP1, AGTR1, AHNAK2, AKAP12, AKT3, ALDH1A3, ALOX5, ALOX5AP, AMIGO2, AMOTL1, ANGPTL2, ANK2, ANOS1, ANTXR1, ANTXR2, ANXA1, AOC3, APBB1IP, APOD, AQP1, ARHGAP29, ARHGEF6, ARL4C, ARMCX1, ARMCX2, ASCL2, ASPN, ATP10B, ATP8B2, AXL, BAG2, BASP1, BCAT1, BCHE, BCL2A1, BCL6, BEX4, BGN, BHLHE22, BHLHE41, BICC1, BNC2, BOC, C11orf96, C14orf132, C16orf54, C1QA, C1QB, C1QC, C1QTNF3, C1R, C1S, C1orf162, C1orf54, C3, C3AR1, C3orf80, C5AR1, C7, CACNA2D1, CALD1, CALHM6, CAP2, CAV1, CAV2, CAVIN1, CAVIN3, CCDC69, CCDC80, CCDC88A, CCL18, CCL19, CCL2, CCL20, CCL21, CCL8, CCN1, CCN2, CCN4, CD109, CD14, CD163, CD36, CD37, CD53, CD69, CD84, CD86, CD93, CDH11, CDH5, CDKN2B, CEACAM7, CFH, CFL2, CHI3L1, CHRDL1, CHRDL2, CHST11, CHST15, CILP, CLEC2B, CLEC5A, CLEC7A, CLIC2, CLIC4, CLIP4, CLMP, CLU, CMTM3, CNN1, CNRIP1, COL10A1, COL11A1, COL12A1, COL14A1, COL15A1, COL18A1, COL1A2, COL5A1, COL5A2, COL6A1, COL6A2, COL6A3, COL8A1, COL8A2, COLEC12, COMP, COX7A1, CPA3, CPED1, CPXM2, CRISPLD1, CRISPLD2, CRYAB, CSF1R, CSF2RB, CSGALNACT2, CSTA, CTHRC1, CTSK, CTSL, CXCL10, CXCL12, CXCL13, CXCL9, CXCR4, CYBB, CYBRD1, CYP1B1, CYS1, CYTIP, CYYR1, DACT1, DACT3, DAPK1, DCLK1, DCN, DDC, DDR2, DENND5A, DEPP1, DES, DIXDC1, DLC1, DNAJB4, DOCK2, DOCK4, DOCK8, DPEP1, DPT, DPYD, DPYSL3, DSE, DUOX2, EBF1, ECM2, ECRG4, EDNRA, EFEMP1, EFEMP2, EGR2, ELK3, EMCN, EMILIN1, EML1, EMP3, ENPP2, ENTPD1, EPB41L3, EPHA3, EPYC, EVI2A, EVI2B, EVL, F13A1, FABP1, FABP4, FAM13C, FAM171B, FAM20C, FAP, FBLN1, FBLN2, FBLN5, FBN1, FBXL7, FBXO32, FCER1G, FCGR2A, FCGR2B, FCGR2C, FCGR3B, FDCSP, FERMT2, FEZ1, FGL2, FHL1, FIBIN, FLI1, FLNA, FN1, FNBP1, FNDC1, FPR3, FRMD6, FSTL1, FXYD6, FYN, GAS1, GASK1B, GEM, GFPT2, GGTA1, GIMAP4, GIMAP6, GIMAP7, GIMAP8, GJA1, GJC1, GLIPR2, GLIS2, GLT8D2, GNAI1, GNB4, GNG11, GNG2, GPC6, GPM6B, GPNMB, GPR15LG, GPR183, GPR34, GPRASP1, GPX3, GPX8, GREM1, GSDME, GUCY1A1, GUCY1B1, GUCY2C, GULP1, GXYLT2, GZMK, HACD4, HAVCR2, HCK, HCLS1, HDGFL3, HECTD2, HEG1, HLA-DPA1, HLA-DPB1, HLA-DQB1, HLA-DRA, HMCN1, HOPX, HOXC6, HSD11B1, HSD17B6, HSPB8, HTR2B, HTRA1, HYCC1, ID4, IFI16, IFI44L, IFIT1, IGFBP5, IGFBP6, IL10RA, IL1R1, IL6, INHBA, IRAG1, ISLR, ISM1, ITGA5, ITGAM, ITGB2, ITGBL1, ITPR1, JAM2, JAM3, JAZF1, JCAD, KANK2, KATNAL1, KCNE4, KCNMA1, KCNMB1, KCTD12, KIF26B, KLF2, KLF9, KLHL5, KLK10, KRT23, LAMA4, LAPTM5, LATS2, LAYN, LDB2, LGALS1, LHFPL6, LIX1L, LMO3, LMOD1, LOX, LOXL1, LRATD1, LRCH2, LRRC15, LTBP1, LTBP2, LUM, LY96, LYVE1, MAB21L2, MAF, MAFB, MAGEH1, MAMDC2, MAOB, MAP1B, MCC, MCTP1, MDFIC, MEDAG, MEF2C, MEIS1, MEIS2, MEOX2, MEP1A, MFAP2, MFAP4, MFAP5, MGP, MINDY2, MITF, MLLT11, MMP2, MN1, MNDA, MOXD1, MPDZ, MPEG1, MRAS, MRC1, MRC2, MRGPRF, MS4A4A, MS4A6A, MS4A7, MSN, MSR1, MSRB3, MXRA5, MXRA7, MXRA8, MYH10, MYH11, MYL9, MYLK, MYO5A, MYOCD, NAP1L3, NCF2, NDN, NEXN, NHSL2, NIBAN1, NID1, NID2, NOX4, NR3C1, NRP1, NUAK1, NXN, OGN, OLFM4, OLFML1, OLFML2B, OLFML3, OLR1, OMD, OSMR, P2RX7, P2RY14, PALLD, PALMD, PCDH7, PCOLCE, PDE1A, PDGFC, PDGFRL, PDLIM3, PDLIM7, PDZRN3, PDZRN4, PECAM1, PEG3, PGM5, PHLDB2, PI15, PIK3CG, PKD2, PLA1A, PLEKHO1, PLK2, PLN, PLPP4, PLXDC2, PLXNC1, PMP22, PNMA1, PNMA8A, POSTN, PPP1R12B, PPP1R14A, PPP1R18, PPP1R3C, PRAC1, PRELP, PRICKLE1, PRICKLE2, PRKAR2B, PRKCB, PRKD1, PRRX1, PTGIS, PTPRC, PTPRM, PXDN, QKI, RAB31, RAI14, RAMP1, RARRES2, RASSF2, RASSF8, RBMS1, RBMS3, RCAN2, RCSD1, RDX, REG3A, RERG, RFLNB, RFTN1, RGS1, RGS2, RGS4, RNF144A, RNF150, RNF217, RORA, RSPO3, RUNX1T1, RUNX2, S100A4, S100A8, S1PR3, SAMD4A, SAMSN1, SCG2, SCG5, SCN7A, SCRG1, SDC2, SELE, SELENBP1, SELENOM, SELL, SERPINE1, SERPINF1, SERPING1, SETBP1, SFRP1, SFRP2, SFRP4, SGCE, SH3BP5, SLAMF8, SLC24A3, SLC26A3, SLC2A3, SLC8A1, SLFN11, SLIT2, SMARCA1, SNAI2, SOBP, SOCS3, SOX7, SPARC, SPARCL1, SPART, SPOCK1, SPON1, SPP1, SRGN, SRPX, SSPN, ST8SIA4, STEAP4, STOM, STON1, SULF1, SYNC, SYNE1, SYNM, SYNPO2, TAGLN, TANC2, TBC1D9, TCEAL2, TCEAL7, TCF4, TFEC, TFPI, TGFB1, TGFB1I1, THBD, THBS1, THBS2, THBS4, THY1, TIAM1, TIE1, TIMP2, TIMP3, TLR1, TLR8, TM6SF1, TMEM200B, TMEM204, TMEM273, TMEM45A, TMEM47, TMTC1, TNC, TNFAIP6, TNFSF13B, TNFSF4, TNS1, TPM2, TPSB2, TPST1, TRIB2, TRIM22, TRPC1, TRPS1, TSC22D3, TSHZ3, TSPAN2, TSPYL5, TTC7B, TUBA1A, TUBB6, TUSC3, TWIST1, TYROBP, UBE2E2, UBE2QL1, UCHL1, VAV3, VCAM1, VCAN, VEGFC, VGLL3, VIM, VIP, VSIG4, WIPF1, WWTR1, ZCCHC24, ZEB1, ZEB2, ZFPM2, ZNF331, ZNF521, ZNF532

Column: MOL2-17-499-s004.xlsx-Sheet1-Table_S6_The_summaries_for_genes_included_in_the_SCS_score_model; MOL2-17-499-s008.xlsx-Table_S6-Table_S6_The_summaries_for_genes_included_in_the_SCS_score_model
Caption: SCS score (Fig. 5A). The summaries for these seven genes are listed in Table **S6**  Table S6. The summaries for genes included in the SCS score model  Click here for additional data file
Genes (7): A2M, AKAP12, ASCL2, FAM13C, FSTL1, LRATD1, PRKD1

Column: MOL2-17-499-s014.xlsx-Sheet1-Table_S4_Significantly_varied_methylation_genes; MOL2-17-499-s008.xlsx-Table_S4-Table_S4_Significantly_varied_methylation_genes
Caption: gene promoter methylation levels among SCS subtypes. As shown in Fig. 4C and Table **S4**  Table S4. Significantly varied methylation genes  Click here for additional data file
Genes (1542): A4GALT, AASS, ABCB1, ABCC8, ABHD8, ABR, ACER2, ACHE, ACKR3, ACP5, ACP7, ACSL6, ACTA1, ACTN2, ACTN3, ACVRL1, ADAM11, ADAM19, ADAM32, ADAMTS1, ADAMTS14, ADAMTS19, ADAMTS2, ADAMTS3, ADAMTS5, ADAMTS7, ADAMTSL3, ADARB2, ADCY1, ADCY2, ADCY4, ADCY5, ADCYAP1, ADCYAP1R1, ADGB, ADGRA1, ADGRB3, ADGRV1, ADM2, ADM5, ADORA2B, ADRA1B, ADRA1D, AFAP1L1, AGBL4, AGO1, AGTR1, AHNAK, AK5, AKR1B1, AKR1E2, AKR7L, ALDH1A2, ALDH1A3, ALDH1L1, ALDH5A1, ALK, ALKAL1, ALKAL2, ALOX12, ALPL, ALX1, ALX4, AMER3, AMOTL1, ANK1, ANKMY1, ANKRD33B, ANKRD34B, ANKRD34C, ANKRD53, ANO3, ANO5, ANPEP, ANTXR1, AOX1, AP2A2, AP3B2, APBB1IP, APOM, AQP5, ARC, ARHGAP20, ARHGDIG, ARHGEF10, ARHGEF25, ARK2C, ARL10, ARL4C, ARRDC2, AS3MT, ASCL1, ASCL2, ASPG, ASPNAT, ASTN2, ATF7IP, ATOH8, ATP10A, ATRNL1, AUTS2, B3GALNT1, B3GAT1, B3GAT2, B3GNT7, BAIAP3, BARHL1, BARHL2, BASP1, BATF3, BCL2L10, BCL2L11, BCL6, BCL6B, BDNF, BEND6, BHLHE22, BICC1, BLVRA, BMP3, BMP6, BMPER, BMPR1B, BNC2, BNIP3, BOC, BOLL, BRCA1, BRINP2, BRME1, BRSK2, BSCL2, BSX, BTG3, BTG4, C10orf53, C10orf88, C12orf56, C14orf132, C14orf39, C16orf86, C1QL1, C1QL2, C1QTNF12, C3orf62, C8orf33, CA4, CA7, CABCOCO1, CABYR, CACNA1E, CACNA1G, CACNA1H, CACNA2D1, CACNA2D2, CACNA2D3, CACNB4, CACNG2, CACNG8, CADM1, CALCA, CALCB, CALCR, CALY, CAMK2B, CAMK4, CAMKV, CAND2, CAPN8, CARMIL2, CASKIN1, CBFA2T3, CBLN1, CBLN2, CBS, CBX6, CBX8, CCBE1, CCDC126, CCDC13, CCDC134, CCDC136, CCDC169, CCDC170, CCDC177, CCDC178, CCDC181, CCDC185, CCDC39, CCK, CCNJ, CD200, CD40, CD47, CD81, CDC25B, CDH11, CDH2, CDH23, CDH7, CDIP1, CDK5R2, CDKN1C, CDX2, CDYL, CELF4, CELSR3, CEP15, CERKL, CERS2, CERS4, CFAP100, CFAP144, CFAP161, CFAP44, CFAP46, CFAP74, CFAP90, CGAS, CGB7, CH25H, CHAT, CHCHD5, CHCT1, CHD5, CHFR, CHGA, CHGB, CHL1, CHRDL2, CHRNB1, CHRNB4, CHRNE, CHST1, CHST10, CHST11, CHST2, CHST3, CHST8, CHST9, CHSY3, CIART, CIBAR1, CILP2, CIRBP, CKB, CLDN10, CLDN11, CLGN, CLSTN2, CMTM1, CMTM2, CMTM3, CNIH3, CNR1, CNTFR, CNTN4, CNTN5, CNTNAP2, COCH, COL11A2, COL12A1, COL14A1, COL15A1, COL18A1, COL1A1, COL23A1, COL24A1, COL26A1, COL2A1, COL4A3, COL5A1, COL6A2, COL7A1, COL9A2, COL9A3, COMP, CORO2B, CORO6, COX4I2, CPD, CPE, CPEB1, CPM, CPNE4, CPNE5, CPNE8, CPT1B, CPT1C, CPXM1, CPZ, CR1L, CR2, CRACDL, CRHR1, CRHR2, CRIP3, CRMP1, CRYGN, CSGALNACT1, CSGALNACT2, CSPG5, CTBP1, CTNNA2, CTNND2, CTPS1, CTSF, CUX2, CWH43, CXCL12, CYGB, CYP11A1, CYP1A1, CYP26B1, CYP4F22, CYP7B1, CYS1, CYTL1, DAAM2, DAW1, DBX1, DBX2, DCAF4L2, DCHS1, DCLK1, DCPS, DDX6, DENND2C, DERL3, DGKG, DGKZ, DIO3, DIPK1B, DIPK1C, DKK3, DLEC1, DLX4, DLX5, DMRT1, DMRT3, DMRTA2, DNAAF9, DNAH11, DNAJB6, DNM3, DNMT3A, DOC2B, DOCK1, DOCK3, DOCK8, DOK5, DPH7, DPP10, DPYSL4, DPYSL5, DRC1, DRD1, DRD2, DRD4, DSC3, DSCAML1, DST, DUOX1, DUOX2, DUOXA2, DUSP26, DYDC2, DYNLRB2, DYRK1B, DYSF, DZIP1, EBF1, EBF2, EBF3, EBF4, EDARADD, EDIL3, EDRF1, EEF1D, EFCC1, EFEMP1, EFEMP2, EFHD1, EFS, EGFLAM, EHD3, EIF4E3, EIF5A2, ELAVL2, ELAVL3, ELAVL4, ELFN2, ELMO1, ELMOD1, ELOVL4, ELOVL5, EMB, EMILIN2, EMILIN3, EML1, EML3, EML6, EMX2, EN1, EN2, ENOX1, EOMES, EPB41L3, EPB41L4A, EPHA10, EPHA5, EPHA6, EPHA7, EPHA8, EPHB1, EPM2AIP1, EPO, ERBB4, ERC2, EREG, ESRRG, ESYT3, ETNPPL, EVA1A, EVC, EVX2, EXO5, EYA4, F2R, FADS2, FADS6, FAIM2, FAM110B, FAM162B, FAM163A, FAM181B, FAM184A, FAM184B, FAM20A, FAM43B, FAM50B, FAM78A, FAM89A, FAT4, FBLL1, FBLN1, FBLN2, FBN1, FBN2, FBXL2, FBXL7, FBXO10, FERMT2, FES, FEZ1, FEZF2, FGF19, FGF3, FGF4, FGF8, FGF9, FHOD3, FIGLA, FIGN, FKBP4, FLI1, FLT1, FLT3, FLT4, FMN2, FMNL1, FN1, FNBP1, FNDC1, FNDC4, FOXA2, FOXB1, FOXB2, FOXC2, FOXD2, FOXD3, FOXF1, FOXF2, FOXG1, FOXI2, FOXI3, FOXL2, FOXL2NB, FRMD4B, FRZB, FSCN2, FSD1, FST, FSTL4, FTMT, FUOM, FUZ, FZD10, G0S2, G3BP1, GABRA2, GABRA4, GABRB2, GABRD, GAD2, GADL1, GAL, GALNT14, GALNT16, GALNT9, GALNTL6, GALR1, GAMT, GAPDHS, GAS2, GASK1A, GATA2, GATA4, GATA5, GATM, GBX1, GBX2, GCC1, GDF1, GDF10, GDF6, GDF7, GDNF, GFPT2, GFRA1, GFRA2, GFRA3, GHR, GIPC3, GJA3, GJA4, GJB2, GJB6, GJD2, GLB1L3, GLDC, GLI3, GLP1R, GLRA1, GLRA3, GLRB, GLS2, GNAL, GNAO1, GNAS, GNB4, GNE, GNG4, GNG7, GOLGA8B, GP1BB, GPER1, GPR12, GPR135, GPR150, GPR158, GPR27, GPR6, GPR63, GPR78, GPR83, GPRC5B, GREB1L, GREM1, GRHL3, GRID1, GRIN2A, GRIN2C, GRIN3A, GRM2, GRP, GSC, GSC2, GSDME, GSG1L, GSX1, GSX2, GUCY1A1, GUCY1A2, GULP1, H2BC3, H2BC9, H3C8, HAND1, HAND2, HAP1, HBM, HCK, HCN1, HCN4, HDGFL3, HECW2, HELT, HENMT1, HEY2, HEYL, HHEX, HHIP, HHIPL1, HIC1, HIF3A, HLTF, HLX, HMCN1, HMGCLL1, HMX2, HMX3, HOATZ, HOMER2, HOXA2, HOXA3, HOXA5, HOXA6, HOXC10, HOXC8, HOXC9, HOXD10, HOXD11, HOXD13, HOXD3, HOXD4, HOXD8, HOXD9, HPCA, HPCAL4, HRH3, HRK, HS3ST2, HS3ST3A1, HS3ST3B1, HS3ST4, HS3ST6, HS6ST1, HS6ST3, HSD11B1L, HSPA12B, HSPA1A, HTR1B, HTR4, HTR5A, HTR6, HTR7, HTRA1, HVCN1, HYAL1, HYAL2, HYCC1, HYDIN, ICAM1, ICAM5, ID4, IFITM5, IGF2BP1, IGFBP3, IGFBP7, IKZF1, IMPACT, INA, INHA, INHBB, INS-IGF2, INSC, INSM1, INSYN1, INSYN2A, IRAK3, IRS1, IRX2, IRX3, IRX4, ISL1, ISL2, ISLR2, ISM1, ISYNA1, ITGA9, ITGB3, ITPRIPL1, IZUMO4, JAKMIP1, JAM3, JHY, JMJD8, KASH5, KCNA1, KCNA2, KCNB1, KCNB2, KCNC1, KCNC3, KCND2, KCNE1, KCNG1, KCNG3, KCNH1, KCNH2, KCNIP4, KCNJ12, KCNJ6, KCNK10, KCNK12, KCNK13, KCNK2, KCNK9, KCNMA1, KCNMB3, KCNS2, KCNS3, KCNT2, KCNV1, KCTD1, KCTD8, KDM2A, KDR, KHDC1, KHDRBS3, KHSRP, KIAA1614, KIAA1755, KIF19, KIF1A, KIF26A, KIF5C, KIRREL2, KL, KLC2, KLF11, KLHDC7B, KLHL28, KLK9, KLRG2, KRABD3, KREMEN2, KY, LAMC3, LARP6, LBH, LBX1, LDHAL6A, LEF1, LHCGR, LHFPL3, LHFPL6, LHX1, LHX2, LHX4, LHX5, LHX6, LHX9, LIFR, LIMS2, LIN28A, LMNB2, LMX1A, LMX1B, LOX, LOXHD1, LOXL2, LPAR3, LRAT, LRGUK, LRIF1, LRRC32, LRRC4, LRRC45, LRRC55, LRRFIP1, LRRK2, LRRN1, LTB4R2, LTBP4, LURAP1, LUZP2, LY6E, LY6H, LYNX1, LYPD1, LYPD5, MACROH2A2, MAD2L2, MAEL, MAGOH, MAMSTR, MAP1B, MAP1LC3A, MAP2, MAP6, MAPDA, MAPK4, MAPT, MAST4, MATCAP1, MATK, MATN4, MCC, MCOLN2, MCTP1, MEAK7, MED12L, MEF2C, MEGF10, MEGF8, MEIOB, MEIS1, METTL24, MEX3D, MFAP2, MFSD2B, MGAT5B, MGMT, MICU3, MINAR1, MIPOL1, MIXL1, MKX, MLF1, MLH1, MLNR, MME, MMP17, MMP23B, MMP24, MMP25, MN1, MOCS1, MOV10L1, MOXD1, MPDU1, MPPED2, MRC2, MSRB3, MT1M, MT3, MTERF1, MTHFSD, MTMR7, MYCN, MYEF2, MYH10, MYLK, MYOCD, NACAD, NALF1, NAT16, NAT2, NAV1, NCAN, NCKAP5L, NCS1, NDRG4, NDST3, NDUFS6, NEFH, NEFL, NEGR1, NELL2, NEURL1, NEUROG1, NEUROG2, NFATC1, NGB, NGF, NHLRC1, NICOL1, NID1, NID2, NINL, NIPAL4, NKAIN2, NKAIN3, NKX1-2, NKX2-1, NKX2-2, NKX2-3, NKX2-4, NKX3-2, NKX6-1, NKX6-2, NLGN1, NMBR, NMUR1, NOL4, NOTO, NOTUM, NPAS1, NPPB, NPPC, NPR3, NPTX1, NPTX2, NPY2R, NPY5R, NR2E1, NR3C1, NRCAM, NRG2, NRG3, NRIP3, NRN1, NRSN1, NRXN3, NSG1, NT5C1A, NTF3, NTNG2, NTRK1, NTRK3, NTSR1, NTSR2, NUAK1, NUP58, NWD2, NXPH1, NXPH3, OCA2, OGDHL, OLFM2, OLIG1, OLIG2, ONECUT1, ONECUT3, OPRK1, OPRL1, OTOP2, OTX1, OTX2, P2RX2, P2RX6, PACSIN1, PACSIN3, PAK5, PALM2AKAP2, PANX2, PAQR9, PARD6A, PARP6, PARVB, PAX1, PAX2, PAX3, PAX6, PAX7, PAX9, PCBP1, PCDH10, PCDH7, PCDH8, PCDH9, PCDHA7, PCDHAC2, PCDHGA4, PCOLCE2, PCP4L1, PCSK1, PCSK2, PCYT2, PDE10A, PDE3A, PDE4A, PDE4B, PDE4C, PDE4D, PDE8B, PDGFC, PDLIM3, PDLIM4, PDPN, PET117, PF4, PFKP, PHF11, PHF21B, PHLDA3, PHOX2A, PHYHIPL, PIK3R5, PITX3, PIWIL1, PKHD1L1, PKN1, PKNOX2, PLAAT1, PLCB1, PLCD1, PLD5, PLEC, PLEKHO1, PLK5, PLPP4, PLPPR3, PLPPR5, PLTP, PLXDC1, PLXNA4, PNMA2, PNMA8A, PNMA8B, PODN, POFUT2, POM121L2, POMC, PON1, POPDC1, POU2AF3, POU3F1, POU3F2, POU3F3, POU4F1, POU4F2, PPDPF, PPM1E, PPP1R14A, PPP1R16B, PPP1R3B, PPP1R3C, PPP1R3G, PPP1R42, PPP2R2B, PPP3CC, PRAC2, PRDM12, PRDM14, PRDM16, PRDM2, PRDM6, PREX1, PRICKLE1, PRIMA1, PRKAA2, PRKACB, PRKCB, PRKD1, PRKG1, PRMT8, PROCA1, PROK2, PROM1, PROSER2, PRR16, PRR18, PRR5, PRRT3, PRTG, PSD, PSKH2, PTF1A, PTGDR, PTGER3, PTGIS, PTGS2, PTHLH, PTPRD, PTPRM, PTPRO, PTPRS, PTPRT, PTPRZ1, PXDC1, PXDN, PYGO1, QRFPR, RAB11FIP4, RAB12, RAB31, RAB32, RAB3C, RAB6B, RAC3, RADIL, RALYL, RAPGEF4, RASGRF1, RASGRP2, RASL10A, RASL11B, RASL12, RASSF1, RASSF5, RAX, RBFA, RBFOX1, RBM20, RBM24, RBM38, RBP1, RDX, REG4, RELN, REM1, RERG, RET, RFTN1, RFX4, RGCC, RGL3, RGMA, RGS17, RGS20, RGS6, RGS7BP, RHBDD1, RHCG, RHOBTB1, RIMKLB, RIMS1, RIMS2, RIMS4, RIPOR2, RIPPLY2, RIPPLY3, RNF180, RNF182, RNF212, RNLS, ROBO2, ROBO3, ROR2, RORA, RPA2, RPL26L1, RPL31, RPL39L, RPRM, RPS6KA2, RPSA2, RRAGD, RRP15, RSPO1, RSPO3, RSPO4, RTN4RL1, RTN4RL2, RUNDC3B, RUNX3, RUSC1, RXFP3, RXRG, RYR1, RYR2, S1PR1, S1PR5, SAMD11, SATB2, SCAND3, SCARF2, SCGB3A1, SCGN, SCN4B, SCN5A, SCNN1B, SCRN1, SCT, SCUBE1, SCUBE2, SCUBE3, SDC2, SDHAF1, SDK1, SDK2, SDR42E1, SELENOV, SERHL2, SERP2, SESN3, SEZ6, SEZ6L, SFRP2, SFRP4, SFRP5, SFXN5, SGCE, SGIP1, SH2D3C, SH3GL2, SH3GL3, SH3RF3, SHANK1, SHANK3, SHISA2, SHISA3, SHISA6, SHISA7, SHISA9, SHISAL2A, SIM1, SIVA1, SIX1, SIX2, SKOR1, SLAIN1, SLC13A5, SLC15A1, SLC16A12, SLC18A2, SLC18A3, SLC1A2, SLC22A17, SLC24A3, SLC24A4, SLC26A4, SLC27A6, SLC30A10, SLC30A2, SLC30A3, SLC34A2, SLC35D3, SLC35F1, SLC35G2, SLC39A3, SLC43A3, SLC46A2, SLC47A1, SLC49A3, SLC4A11, SLC5A7, SLC6A17, SLC6A2, SLC6A3, SLC6A4, SLC8A3, SLC9A3, SLCO4C1, SLFN11, SLIT1, SLIT2, SLIT3, SLITRK5, SMCR8, SMO, SMOC1, SMOC2, SMTNL2, SNAP91, SNAPC2, SNCA, SNCAIP, SNCB, SND1, SNN, SNRPF, SNTG2, SNX32, SORCS1, SORCS3, SOX1, SOX11, SOX14, SOX17, SOX18, SOX21, SOX5, SOX7, SOX8, SP9, SPAG16, SPAG17, SPART, SPATA32, SPDYA, SPIRE1, SPMIP5, SPO11, SPOCK1, SPSB4, SPTBN4, SRRM4, SRRT, SRSF12, SRSF9, ST3GAL4, ST3GAL6, ST6GAL2, ST6GALNAC5, ST8SIA1, ST8SIA2, ST8SIA4, ST8SIA5, ST8SIA6, STAC2, STC2, STK32A, STK33, STOX2, STUM, STX16, STXBP2, STXBP5L, SULT4A1, SUPT7L, SUSD4, SV2B, SV2C, SVOPL, SYDE1, SYN2, SYN3, SYNDIG1L, SYNE1, SYNM, SYPL2, SYT10, SYT15, SYT2, SYT3, SYT6, SYT9, TAC1, TACR1, TAFA4, TAFA5, TAL1, TAMALIN, TASOR, TBCD, TBX1, TBX18, TBX2, TBX20, TBX5, TBXT, TCF4, TCF7, TCF7L1, TCL1A, TCP11, TDRD1, TDRD10, TDRP, TENM4, TEX30, TF, TFAP2A, TFAP2C, THBD, THBS4, THNSL2, TIAM1, TIMP2, TLE4, TLR2, TLX1, TLX2, TLX3, TMEFF1, TMEFF2, TMEM106A, TMEM108, TMEM121, TMEM121B, TMEM130, TMEM132C, TMEM132D, TMEM132E, TMEM151B, TMEM163, TMEM171, TMEM176B, TMEM179, TMEM196, TMEM200B, TMEM229A, TMEM266, TMEM59L, TMEM74B, TMEM91, TNFAIP8, TNFRSF10C, TNFRSF19, TOX, TOX2, TP73, TRAM1L1, TRANK1, TRIL, TRIM45, TRIM58, TRIM67, TRIM71, TRIM9, TRPA1, TRPC3, TRPC4, TRPC6, TSHR, TSHZ3, TSLP, TSPAN11, TTBK1, TTC23L, TTC9B, TTLL9, TUB, TUBB2A, TUBB2B, TUBB6, TWIST1, TXNRD1, UBALD1, UBE2E2, UCK1, UCP1, UNC13A, UNC5A, UNC80, UNCX, USP2, USP4, USP44, VAMP5, VANGL2, VASH1, VAT1L, VAV3, VAX1, VAX2, VEGFC, VENTX, VGLL2, VGLL3, VPS16, VSTM2A, VWA5B2, VWC2, VWCE, WASF3, WBP2NL, WDR17, WDR72, WDR86, WIF1, WNT1, WNT2, WNT3, WNT3A, WNT5A, WNT6, WNT7A, WNT9A, WNT9B, WSCD1, WSCD2, WT1, WTIP, WWC2, XKR4, XKR6, ZAR1, ZBTB16, ZBTB8B, ZC3H18, ZDBF2, ZDHHC22, ZEB1, ZFP28, ZFP3, ZFP30, ZFP37, ZFP42, ZFP82, ZFPM2, ZFR2, ZKSCAN7, ZMYM2, ZNF132, ZNF134, ZNF14, ZNF141, ZNF175, ZNF229, ZNF256, ZNF264, ZNF280D, ZNF287, ZNF300, ZNF304, ZNF318, ZNF331, ZNF334, ZNF345, ZNF347, ZNF350, ZNF354C, ZNF365, ZNF385B, ZNF415, ZNF418, ZNF419, ZNF426, ZNF43, ZNF461, ZNF470, ZNF471, ZNF483, ZNF502, ZNF512B, ZNF518B, ZNF528, ZNF529, ZNF543, ZNF544, ZNF547, ZNF548, ZNF549, ZNF559, ZNF568, ZNF569, ZNF570, ZNF577, ZNF582, ZNF583, ZNF586, ZNF599, ZNF610, ZNF614, ZNF625, ZNF655, ZNF660, ZNF662, ZNF665, ZNF671, ZNF682, ZNF75A, ZNF773, ZNF790, ZNF793, ZNF804B, ZNF829, ZNF83, ZNF844, ZNF853, ZNF875, ZNF879, ZNF880, ZPBP, ZSCAN12, ZSCAN18, ZSWIM2
